Gene lists read by software from the paper's tables and supplementary files (Rummagene). Names were converted to human gene symbols, whatever the organism studied; row order is not kept.

Genes (220): ADGB, AGBL2, AK7, AK9, ANKAR, ANKEF1, ANKMY1, ANKRD45, ARMC2, ARMH1, AXDND1, BBOF1, BBS7, BICDL2, C11orf65, C21orf58, C22orf23, CAPS2, CAPSL, CATIP, CCDC13, CCDC146, CCDC170, CCDC180, CCDC181, CCDC191, CCDC24, CCDC33, CCDC40, CCDC57, CCDC78, CCDC89, CCDC92, CCNA1, CDC14A, CEP126, CEP19, CEP44, CERKL, CES1, CFAP100, CFAP107, CFAP126, CFAP157, CFAP161, CFAP184, CFAP20, CFAP210, CFAP221, CFAP251, CFAP276, CFAP298, CFAP43, CFAP45, CFAP46, CFAP52, CFAP53, CFAP57, CFAP61, CFAP65, CFAP70, CFAP74, CFAP91, CFAP97D1, CIMIP2B, CLDN34, CLXN, CROCC, CSPP1, CYB5D1, CYP2J2, DAW1, DCDC2B, DLEC1, DNAAF1, DNAAF11, DNAAF19, DNAAF2, DNAAF3, DNAAF4, DNAAF6, DNAH1, DNAH10, DNAH2, DNAH6, DNAH7, DNAI1, DNAI3, DNAI4, DNAI7, DNAJB13, DNALI1, DRC1, DRC11, DRC2, DRC3, DRC4, DYDC2, DYNLT1, DYNLT5, DZANK1, DZIP1L, ECE2, EFCAB6, EFHB, EFHC1, EFHC2, ENKD1, ENKUR, ENO4, ERICH3, FAIM, FAM184A, FAM221A, FAM228B, FAM47E, FANK1, FBXO15, FBXO16, FBXO36, FOXJ1, HSBP1, HYDIN, IFT140, IFT172, IFT22, IFT25, IFT27, IFT54, IFT56, IFT80, IFT88, IQCH, IQUB, KATNAL2, KIAA1549L, KIF17, KIF19, KIF6, KIF9, KIFAP3, LGALSL, LRGUK, LRP2BP, LRRC34, LRRC56, LRRC71, LRRC9, LRRIQ1, LRRIQ4, MATCAP2, MDH1B, MEIG1, MNS1, MORN2, MORN3, MORN5, MSRB2, MYCBP, MYCBPAP, NCS1, NELL2, NME5, NOXRED1, ODAD3, PDE9A, PIERCE1, PIH1D2, PPIL6, PPP1R42, PPP4R4, RAB36, RFX2, RNF32, ROPN1L, RSPH1, RSPH14, RSPH3, RSPH4A, RSPH9, SAXO2, SLC2A10, SPA17, SPACA9, SPAG1, SPAG17, SPAG6, SPATA17, SPATA18, SPEF1, SPEF2, SSX2IP, STK33, STPG1, TBATA, TBC1D19, TBC1D32, TECR, TEKT1, TEKT2, TEX9, TMEM107, TMEM138, TPGS1, TRPM2, TSGA10, TTC12, TTC21A, TTC29, TTC6, TTLL7, TTLL9, UBXN11, ULK4, VWA3A, WDR35, WDR38, ZBBX, ZMYND10, ZMYND12
Column: pgen.1006538.s031.xlsx-Choksi_and_core_mcc-Ensembl_Gene_ID
Caption: Overlap between core MCC genes from this study and those in Choksi et al.Listed, in three tables, are genes found in common between these two datasets and genes unique to either. As these data derived from X. laevis and D. rerio, we converted genes from both studies to human Ensembl annotations to facilitate cross-species comparisons.(XLSX)  Click here for additional data file

Genes (221): ADGB, AGBL2, AK7, AK9, ANKAR, ANKEF1, ANKMY1, ANKRD45, ARMC2, ARMH1, AXDND1, BBOF1, BBS7, BICDL2, C11orf65, C21orf58, C22orf23, CAPS2, CAPSL, CATIP, CCDC13, CCDC146, CCDC170, CCDC180, CCDC181, CCDC191, CCDC24, CCDC33, CCDC39, CCDC40, CCDC57, CCDC78, CCDC89, CCDC92, CCNA1, CDC14A, CEP126, CEP19, CEP44, CERKL, CES1, CFAP100, CFAP107, CFAP126, CFAP157, CFAP161, CFAP184, CFAP20, CFAP210, CFAP221, CFAP251, CFAP276, CFAP298, CFAP43, CFAP45, CFAP46, CFAP52, CFAP53, CFAP57, CFAP61, CFAP65, CFAP70, CFAP74, CFAP91, CFAP97D1, CIMIP2B, CLDN34, CLXN, CROCC, CSPP1, CYB5D1, CYP2J2, DAW1, DCDC2B, DLEC1, DNAAF1, DNAAF11, DNAAF19, DNAAF2, DNAAF3, DNAAF4, DNAAF6, DNAH1, DNAH10, DNAH2, DNAH6, DNAH7, DNAI1, DNAI3, DNAI4, DNAI7, DNAJB13, DNALI1, DRC1, DRC11, DRC2, DRC3, DRC4, DYDC2, DYNLT1, DYNLT5, DZANK1, DZIP1L, ECE2, EFCAB6, EFHB, EFHC1, EFHC2, ENKD1, ENKUR, ENO4, ERICH3, FAIM, FAM184A, FAM221A, FAM228B, FAM47E, FANK1, FBXO15, FBXO16, FBXO36, FOXJ1, HSBP1, HYDIN, IFT140, IFT172, IFT22, IFT25, IFT27, IFT54, IFT56, IFT80, IFT88, IQCH, IQUB, KATNAL2, KIAA1549L, KIF17, KIF19, KIF6, KIF9, KIFAP3, LGALSL, LRGUK, LRP2BP, LRRC34, LRRC56, LRRC71, LRRC9, LRRIQ1, LRRIQ4, MATCAP2, MDH1B, MEIG1, MNS1, MORN2, MORN3, MORN5, MSRB2, MYCBP, MYCBPAP, NCS1, NELL2, NME5, NOXRED1, ODAD3, PDE9A, PIERCE1, PIH1D2, PPIL6, PPP1R42, PPP4R4, RAB36, RFX2, RNF32, ROPN1L, RSPH1, RSPH14, RSPH3, RSPH4A, RSPH9, SAXO2, SLC2A10, SPA17, SPACA9, SPAG1, SPAG17, SPAG6, SPATA17, SPATA18, SPEF1, SPEF2, SSX2IP, STK33, STPG1, TBATA, TBC1D19, TBC1D32, TECR, TEKT1, TEKT2, TEX9, TMEM107, TMEM138, TPGS1, TRPM2, TSGA10, TTC12, TTC21A, TTC29, TTC6, TTLL7, TTLL9, UBXN11, ULK4, VWA3A, WDR35, WDR38, ZBBX, ZMYND10, ZMYND12
Column: pgen.1006538.s031.xlsx-Choksi_and_core_mcc-Associated_Gene_Name

Genes (342): A1CF, ABCG2, ACTN2, ACTR3, ADAMTS12, ADD3, ADH5, AFG1L, AFTPH, AGFG2, AHSA1, AK8, AKAP9, AMFR, AMY2B, ANGPTL5, ANXA2, APBB2, APOB, APOE, APOLD1, ARAP1, ARF4, ARHGEF18, ARL15, ARL6IP1, ARL9, ARPC4-TTLL3, ASB14, ASB5, ASIC1, ASIC3, ASPG, ATF5, ATXN1, AVPR1A, B4GALNT3, BAIAP2, BARHL2, BICC1, BTBD16, C18orf21, C20orf96, C3, C6orf58, C8orf74, CA14, CABP5, CAMK4, CAPN6, CAPN8, CAPS, CASP8, CCDC42, CCDC74A, CCDC83, CCDC87, CCR6, CCR7, CD9, CDH18, CEP68, CERS3, CETN2, CFAP144, CFAP20DC, CFAP263, CFAP299, CFAP300, CFAP58, CFAP68, CFAP77, CFAP90, CFD, CHD4, CIMAP1B, CLEC4M, CLIC6, CLRN1, CMA1, CNGA4, COL11A2, CP, CPB1, CPNE2, CRACR2A, CRIP1, CRMP1, CROCC2, CRYBB3, CTNND2, CTSB, CXorf58, CYP27A1, CYP39A1, DAB1, DBH, DCXR, DDAH1, DLG4, DNAH11, DNAH17, DNAH5, DNAH8, DNASE1L3, DRC9, DTHD1, DUSP23, DUSP29, DYNC2H1, E2F5, ECEL1, ECHDC2, ECT2L, EEF1A1, ELF3, ELMOD1, EML5, EPB41L3, EPN3, EVA1B, EZR, FABP2, FEM1C, FFAR2, FGF21, FGFBP2, FHAD1, FIP1L1, FKBP5, FOSB, FUT9, GATD3, GBP6, GLB1L2, GLIS3, GLUL, GMNC, GNPDA1, GOT1L1, GPAT3, GPR143, GRID2IP, GRIN2B, GRIN2D, GSN, GYG1, HENMT1, HHIPL1, HPR, IL12B, IL1RAPL2, IPCEF1, ITSN2, JHY, KCNC1, KCNC4, KCNH6, KCNIP1, KCNJ1, KHDRBS3, KIF18B, KLHL24, KLHL33, KNDC1, KRT20, LMNA, LMX1A, LPIN1, LRIT1, LRP1B, LRRC10B, LRRC23, LRRC51, LRRIQ3, LTBP2, MAD2L1BP, MAGI3, MASP1, MATN1, MCHR1, MDGA2, ME1, MEOX2, MFAP4, MMP23B, MPEG1, MSLN, MTMR7, MTTP, MUSTN1, MYO15B, MYO9A, MYRIP, NANOS3, NEK3, NEK8, NIPSNAP1, NLGN3, NME9, NOTUM, NPHP4, NPNT, NR1H2, NRN1L, ODAD1, ODAD2, OGDHL, OPN4, OSBPL3, OVGP1, PACRG, PALD1, PAQR3, PARP6, PAX8, PCNX2, PCSK2, PDE6C, PDLIM2, PELI1, PFKFB2, PIAS4, PKHD1L1, PKP2, PLA2G4C, PLCXD2, PLSCR1, PLXNC1, PPP1R15B, PRG3, PRTFDC1, PRXL2A, PTGER4, PTPDC1, PTPRS, PVALB, PYY, RABGAP1L, RASGRP2, RBM11, RBM33, RBM38, RCAN1, RD3, RDH8, RECQL, RERG, RHO, RIBC1, RIC8B, RILPL2, RNF125, RNF150, RNF207, RRM2B, RXRB, RYR1, S100A10, S100A13, S100P, S100Z, SACK1F, SCG5, SCN2A, SDR42E2, SEPTIN8, SESN1, SEZ6L, SHANK3, SLC13A1, SLC14A2, SLC16A7, SLC25A4, SLC3A1, SLC43A3, SLC44A2, SLC44A4, SLC7A11, SMC1A, SNED1, SOCS3, SORBS3, SPART, SPINK1, STAB1, STK38, STOM, STX19, SULT1C2, SYBU, SYCE2, SYNC, SYNCRIP, SYNE1, SYNM, SYT2, TAFA3, TATDN1, TBC1D14, TCERG1L, TEC, TECTA, TEKT4, TEKTL1, TESK2, TEX47, TGM1, THSD4, TJP2, TMC5, TMEM106A, TMEM232, TMEM244, TMEM63C, TMIE, TMPRSS13, TNFAIP1, TNNT1, TP53BP2, TPPP3, TRAK1, TRIM35, TSN, TSNAXIP1, TTC23, TTLL11, TTLL6, TUBA3D, UBE2E3, UNC13D, USH2A, WDR27, WDR64, WHRN, WNT6, XAF1, ZBTB22, ZC2HC1C, ZDHHC8, ZP1, ZYG11B
Column: pgen.1006538.s031.xlsx-Choksi_not_core_mcc-Ensembl_Gene_ID

Genes (342): A1CF, ABCG2, ACTN2, ACTR3, ADAMTS12, ADD3, ADH5, AFG1L, AFTPH, AGFG2, AHSA1, AK8, AKAP9, AMFR, AMY2B, ANGPTL5, ANXA2, APBB2, APOB, APOE, APOLD1, ARAP1, ARF4, ARHGEF18, ARL15, ARL6IP1, ARL9, ARPC4-TTLL3, ASB14, ASB5, ASIC1, ASIC3, ASPG, ATF5, ATXN1, AVPR1A, B4GALNT3, BAIAP2, BARHL2, BICC1, BTBD16, C18orf21, C20orf96, C3, C6orf58, C8orf74, CA14, CABP5, CAMK4, CAPN6, CAPN8, CAPS, CASP8, CCDC42, CCDC74A, CCDC83, CCDC87, CCR6, CCR7, CD9, CDH18, CEP68, CERS3, CETN2, CFAP144, CFAP20DC, CFAP263, CFAP299, CFAP300, CFAP58, CFAP68, CFAP77, CFAP90, CFD, CHD4, CIMAP1B, CLEC4M, CLIC6, CLRN1, CMA1, CNGA4, COL11A2, CP, CPB1, CPNE2, CRACR2A, CRIP1, CRMP1, CROCC2, CRYBB3, CTNND2, CTSB, CXorf58, CYP27A1, CYP39A1, DAB1, DBH, DCXR, DDAH1, DLG4, DNAH11, DNAH17, DNAH5, DNAH8, DNASE1L3, DRC9, DTHD1, DUSP23, DUSP29, DYNC2H1, E2F5, ECEL1, ECHDC2, ECT2L, EEF1A1, ELF3, ELMOD1, EML5, EPB41L3, EPN3, EVA1B, EZR, FABP2, FEM1C, FFAR2, FGF21, FGFBP2, FHAD1, FIP1L1, FKBP5, FOSB, FUT9, GATD3, GBP6, GLB1L2, GLIS3, GLUL, GMNC, GNPDA1, GOT1L1, GPAT3, GPR143, GRID2IP, GRIN2B, GRIN2D, GSN, GYG1, HENMT1, HHIPL1, HPR, IL12B, IL1RAPL2, IPCEF1, ITSN2, JHY, KCNC1, KCNC4, KCNH6, KCNIP1, KCNJ1, KHDRBS3, KIF18B, KLHL24, KLHL33, KNDC1, KRT20, LMNA, LMX1A, LPIN1, LRIT1, LRP1B, LRRC10B, LRRC23, LRRIQ3, LRTOMT, LTBP2, MAD2L1BP, MAGI3, MASP1, MATN1, MCHR1, MDGA2, ME1, MEOX2, MFAP4, MMP23B, MPEG1, MSLN, MTMR7, MTTP, MUSTN1, MYO15B, MYO9A, MYRIP, NANOS3, NEK3, NEK8, NIPSNAP1, NLGN3, NME9, NOTUM, NPHP4, NPNT, NR1H2, NRN1L, ODAD1, ODAD2, OGDHL, OPN4, OSBPL3, OVGP1, PACRG, PALD1, PAQR3, PARP6, PAX8, PCNX2, PCSK2, PDE6C, PDLIM2, PELI1, PFKFB2, PIAS4, PKHD1L1, PKP2, PLA2G4C, PLCXD2, PLSCR1, PLXNC1, PPP1R15B, PRG3, PRTFDC1, PRXL2A, PTGER4, PTPDC1, PTPRS, PVALB, PYY, RABGAP1L, RASGRP2, RBM11, RBM33, RBM38, RCAN1, RD3, RDH8, RECQL, RERG, RHO, RIBC1, RIC8B, RILPL2, RNF125, RNF150, RNF207, RRM2B, RXRB, RYR1, S100A10, S100A13, S100P, S100Z, SACK1F, SCG5, SCN2A, SDR42E2, SESN1, SEZ6L, SHANK3, SLC13A1, SLC14A2, SLC16A7, SLC25A4, SLC3A1, SLC43A3, SLC44A2, SLC44A4, SLC7A11, SMC1A, SNED1, SOCS3, SORBS3, SPART, SPINK1, STAB1, STK38, STOM, STX19, SULT1C2, SYBU, SYCE2, SYNC, SYNCRIP, SYNE1, SYNM, SYT2, TAFA3, TATDN1, TBC1D14, TBCE, TCERG1L, TEC, TECTA, TEKT4, TEKTL1, TESK2, TEX47, TGM1, THSD4, TJP2, TMC5, TMEM106A, TMEM232, TMEM244, TMEM63C, TMIE, TMPRSS13, TNFAIP1, TNNT1, TP53BP2, TPPP3, TRAK1, TRIM35, TSN, TSNAXIP1, TTC23, TTLL11, TTLL6, TUBA3D, UBE2E3, UNC13D, USH2A, WDR27, WDR64, WHRN, WNT6, XAF1, ZBTB22, ZC2HC1C, ZDHHC8, ZP1, ZYG11B
Column: pgen.1006538.s031.xlsx-Choksi_not_core_mcc-Associated_Gene_Name

Genes (561): AASS, ABCA8, ACYP1, ADAM22, ADCY6, ADH1B, ADPRH, ADRA2A, ADRB1, AGBL3, AGBL5, AGTPBP1, AK1, AK5, AKAP14, ALG6, ALKBH7, ALMS1, ANAPC10, ANK2, ANK3, ANKIB1, ANKRD26, ANKRD42, ANKRD53, ANKRD60, ANKRD66, ANKRD9, ARHGAP27, ARL11, ARL2, ARL2BP, ARL3, ARMC3, ARMC9, ATP2C2, B3GNT5, B4GALT3, B9D2, BBS1, BBS12, BBS2, BBS4, BBS9, BDH1, BEND5, BMAL1, BORA, BSPRY, BTBD17, BTG3, C10orf53, C10orf67, C11orf16, C16orf46, C18orf54, C19orf44, C22orf15, C2CD3, C6orf118, C6orf120, C7orf57, C8orf34, CASZ1, CAV1, CBARP, CBY1, CC2D2A, CCDC112, CCDC138, CCDC14, CCDC142, CCDC148, CCDC15, CCDC150, CCDC157, CCDC158, CCDC160, CCDC166, CCDC169, CCDC17, CCDC171, CCDC175, CCDC177, CCDC18, CCDC27, CCDC30, CCDC34, CCDC60, CCDC61, CCDC63, CCDC66, CCNO, CCP110, CCT4, CDC20B, CDC25A, CDHR4, CDK20, CDKL2, CDKL4, CDKL5, CDKN1A, CEACAM19, CELF5, CEP104, CEP112, CEP120, CEP128, CEP131, CEP135, CEP15, CEP152, CEP162, CEP164, CEP20, CEP290, CEP295, CEP350, CEP41, CEP57L1, CEP70, CEP76, CEP78, CEP83, CEP85, CEP89, CEP97, CETN3, CFAP119, CFAP141, CFAP36, CFAP410, CFAP418, CFAP44, CFAP69, CFAP73, CFAP95, CFAP96, CFAP97, CFC1B, CHAC2, CHFR, CHL1, CHST8, CIBAR2, CIDEC, CIMAP1A, CIMAP2, CIMAP3, CIMIP1, CIMIP2C, CIMIP4, CIMIP5, CIMIP6, CIMIP7, CKB, CLBA1, CLHC1, CLIC3, CLMP, CMYA5, CNTLN, CNTRL, CNTROB, COMMD1, COPS5, CPAP, CPLANE1, CRISP2, CYLD, DCDC2, DEPDC1B, DEUP1, DGKD, DIP2A, DLGAP4, DNAAF10, DNAAF5, DNAAF9, DNAH9, DNAI2, DNAL1, DNAL4, DOP1A, DRC10, DRC12, DRC5, DRC7, DRC8, DYNC2I1, DYNC2I2, DYNC2LI1, DYNLRB2, DYNLT2B, EFCAB10, EFCAB12, EFCAB5, EFCAB7, EIF2AK2, EIF4E3, EIF4ENIF1, ELMO3, ELOVL2, ELOVL4, ELOVL6, EML6, ENY2, EPHX1, FAM149A, FAM161A, FAM161B, FAM169A, FAM174A, FAM177A1, FAM20C, FAM227A, FAM227B, FAM81B, FARP2, FBF1, FBXL13, FBXL2, FBXO43, FBXO8, FBXW10, FBXW9, FDXR, FGD3, FHDC1, FLACC1, FLNC, FOXN4, FOXQ1, FRMPD2, FSIP1, FUZ, GADD45A, GDAP1L1, GGT6, GINS3, GIT2, GJB2, GMPPA, GMPR, GPR156, GUCY2F, GZF1, HACD2, HDHD5, HEATR4, HEATR6, HES1, HESX1, HOATZ, HOMER2, HSP90AA1, HYLS1, IFT122, IFT38, IFT43, IFT46, IFT52, IFT57, IFT70B, IFT74, IFT81, IFTAP, INPP5E, INTU, IQCB1, IQCC, IQCE, IQCK, IRAK1BP1, IRF4, IVNS1ABP, KATNAL1, KATNB1, KATNIP, KBTBD8, KCNA4, KCNMB3, KCNRG, KIAA0513, KIAA0586, KIAA0753, KIAA2012, KIF24, KIF27, KIF2A, KIF3A, KIF3B, KIT, KLF2, KLHDC8A, KLHDC9, KRT36, LCA5, LDLRAD2, LEKR1, LGMN, LKAAEAR1, LMNTD1, LPAR3, LPCAT4, LRRC18, LRRC27, LRRC36, LRRC43, LRRC45, LRRC49, LRRC61, LRRC63, LRRC69, LRRC72, LRRC73, LRRC74B, LRRCC1, LRRD1, LZTFL1, MAK, MAP2, MAP3K19, MAP9, MAPK15, MAPKBP1, MAPRE3, MCIDAS, MCM4, MEIS2, MEP1B, MID1IP1, MIIP, MINDY4, MKS1, MOK, MORN1, MTAP, MTMR11, MTUS2, MXD3, MYB, MYPOP, MZT1, NEK1, NEK11, NEK2, NEK4, NEK5, NFE2L3, NIN, NIPAL1, NIT2, NME6, NME7, NME8, NPHS2, NRDE2, NSUN7, NUDT9, OBI1, ODF2L, OSCP1, PACRGL, PAK1, PAK1IP1, PANK2, PAQR5, PAQR8, PARP12, PAX7, PCM1, PCNT, PCNX4, PDHB, PEX11A, PFKP, PFN4, PHOSPHO2, PIBF1, PIERCE2, PIH1D1, PIP5KL1, PKD1L2, PLK4, POC1A, POC5, POFUT2, POMT2, PPP1R35, PPP2R3C, PRR18, PRXL2C, PURG, RAB11FIP4, RAB28, RABEPK, RABL2B, RBL2, RCBTB2, RFX1, RFX3, RGS12, RGS9BP, RHPN1, RIBC2, RITA1, RLN3, RNF223, RNF25, RP2, RPGRIP1L, RSPH10B2, RTTN, RUVBL1, RUVBL2, RXFP1, SAMD15, SANBR, SAXO1, SAXO4, SAXO6, SCCPDH, SCLT1, SERTAD4, SFI1, SGPP2, SGSM1, SIX2, SIX3, SLAIN2, SLC16A12, SLC24A3, SLC25A22, SLC26A5, SLC30A1, SLC7A7, SLX1A, SMC1B, SMPX, SOCS5, SOX21, SOX7, SP7, SPAG8, SPATA13, SPATA4, SPATA45, SPATA6, SPATA6L, SPATS1, SPDYA, SPHK1, SPICE1, SPMAP2L, SPMIP10, SPMIP11, SPMIP2, SPMIP8, SPTLC3, SPTSSB, SRPK2, SSBP2, SSNA1, SSTR5, STIL, STK36, STMND1, STPG4, STX10, STYK1, SUN2, SURF4, SYT10, TBC1D31, TBCCD1, TBCEL, TCHP, TCP11L2, TCTN1, TCTN2, TCTN3, TEKT3, TEX26, TM4SF1, TM4SF18, TMBIM1, TMEM11, TMEM17, TMEM216, TMEM218, TMEM237, TMEM238, TMEM53, TMEM67, TMEM80, TOGARAM2, TOLLIP, TPGS2, TRAPPC1, TRIM13, TRIM32, TRMT9B, TSC22D1, TTBK2, TTC16, TTC23L, TTC24, TTC34, TTC39A, TTC8, TTLL1, TTLL10, TTLL13, TTLL4, TTLL5, TUBA1A, TUBA1B, TUBA1C, TUBB2B, TUBB4B, TUBGCP4, TXN, UAP1L1, UBE2C, UBE2U, UBXN10, UNC119B, USH1G, USP21, USP3, VSTM5, VWA3B, WARS1, WAS, WDPCP, WDR19, WDR31, WDR47, WDR49, WDR5, WDR54, WDR5B, WDR88, WDR90, WDR97, WRAP73, XRRA1, XYLT2, YBEY, YES1, YPEL1, ZBTB18, ZC2HC1A, ZDHHC1, ZDHHC17, ZDHHC2, ZNF474, ZNF605, ZNF79
Column: pgen.1006538.s031.xlsx-core_mcc_not_Choksi-Ensembl_Gene_ID

Genes (561): AASS, ABCA8, ACYP1, ADAM22, ADCY6, ADH1B, ADPRH, ADRA2A, ADRB1, AGBL3, AGBL5, AGTPBP1, AK1, AK5, AKAP14, ALG6, ALKBH7, ALMS1, ANAPC10, ANK2, ANK3, ANKIB1, ANKRD26, ANKRD42, ANKRD53, ANKRD60, ANKRD66, ANKRD9, ARHGAP27, ARL11, ARL2, ARL2BP, ARL3, ARMC3, ARMC9, ATP2C2, B3GNT5, B4GALT3, B9D2, BBS1, BBS12, BBS2, BBS4, BBS9, BDH1, BEND5, BMAL1, BORA, BSPRY, BTBD17, BTG3, C10orf53, C10orf67, C11orf16, C16orf46, C18orf54, C19orf44, C22orf15, C2CD3, C6orf118, C6orf120, C7orf57, C8orf34, CASZ1, CAV1, CBARP, CBY1, CC2D2A, CCDC112, CCDC138, CCDC14, CCDC142, CCDC148, CCDC15, CCDC150, CCDC157, CCDC158, CCDC160, CCDC166, CCDC169, CCDC17, CCDC171, CCDC175, CCDC177, CCDC18, CCDC27, CCDC30, CCDC34, CCDC60, CCDC61, CCDC63, CCDC66, CCNO, CCP110, CCT4, CDC20B, CDC25A, CDHR4, CDK20, CDKL2, CDKL4, CDKL5, CDKN1A, CEACAM19, CELF5, CEP104, CEP112, CEP120, CEP128, CEP131, CEP135, CEP15, CEP152, CEP162, CEP164, CEP20, CEP290, CEP295, CEP350, CEP41, CEP57L1, CEP70, CEP76, CEP78, CEP83, CEP85, CEP89, CEP97, CETN3, CFAP119, CFAP141, CFAP36, CFAP410, CFAP418, CFAP44, CFAP69, CFAP73, CFAP95, CFAP96, CFAP97, CFC1B, CHAC2, CHFR, CHL1, CHST8, CIBAR2, CIDEC, CIMAP1A, CIMAP2, CIMAP3, CIMIP1, CIMIP2C, CIMIP4, CIMIP5, CIMIP6, CIMIP7, CKB, CLBA1, CLHC1, CLIC3, CLMP, CMYA5, CNTLN, CNTRL, CNTROB, COMMD1, COPS5, CPAP, CPLANE1, CRISP2, CYLD, DCDC2, DEPDC1B, DEUP1, DGKD, DIP2A, DLGAP4, DNAAF10, DNAAF5, DNAAF9, DNAH9, DNAI2, DNAL1, DNAL4, DOP1A, DRC10, DRC12, DRC5, DRC7, DRC8, DYNC2I1, DYNC2I2, DYNC2LI1, DYNLRB2, DYNLT2B, EFCAB10, EFCAB12, EFCAB5, EFCAB7, EIF2AK2, EIF4E3, EIF4ENIF1, ELMO3, ELOVL2, ELOVL4, ELOVL6, EML6, ENY2, EPHX1, FAM149A, FAM161A, FAM161B, FAM169A, FAM174A, FAM177A1, FAM20C, FAM227A, FAM227B, FAM81B, FARP2, FBF1, FBXL13, FBXL2, FBXO43, FBXO8, FBXW10, FBXW9, FDXR, FGD3, FHDC1, FLACC1, FLNC, FOXN4, FOXQ1, FRMPD2, FSIP1, FUZ, GADD45A, GDAP1L1, GGT6, GINS3, GIT2, GJB2, GMPPA, GMPR, GPR156, GUCY2F, GZF1, HACD2, HDHD5, HEATR4, HEATR6, HES1, HESX1, HOATZ, HOMER2, HSP90AA1, HYLS1, IFT122, IFT38, IFT43, IFT46, IFT52, IFT57, IFT74, IFT81, IFTAP, INPP5E, INTU, IQCB1, IQCC, IQCE, IQCK, IRAK1BP1, IRF4, IVNS1ABP, KATNAL1, KATNB1, KATNIP, KBTBD8, KCNA4, KCNMB3, KCNRG, KIAA0513, KIAA0586, KIAA0753, KIAA2012, KIF24, KIF27, KIF2A, KIF3A, KIF3B, KIT, KLF2, KLHDC8A, KLHDC9, KRT36, LCA5, LDLRAD2, LEKR1, LGMN, LKAAEAR1, LMNTD1, LPAR3, LPCAT4, LRRC18, LRRC27, LRRC36, LRRC43, LRRC45, LRRC49, LRRC61, LRRC63, LRRC69, LRRC72, LRRC73, LRRC74B, LRRCC1, LRRD1, LZTFL1, MAK, MAP2, MAP3K19, MAP9, MAPK15, MAPKBP1, MAPRE3, MCIDAS, MCM4, MEIS2, MEP1B, MID1IP1, MIIP, MINDY4, MKS1, MOK, MORN1, MTAP, MTMR11, MTUS2, MXD3, MYB, MYPOP, MZT1, NEK1, NEK11, NEK2, NEK4, NEK5, NFE2L3, NIN, NIPAL1, NIT2, NME6, NME7, NME8, NPHS2, NRDE2, NSUN7, NUDT9, OBI1, ODF2L, OSCP1, PACRGL, PAK1, PAK1IP1, PANK2, PAQR5, PAQR8, PARP12, PAX7, PCM1, PCNT, PCNX4, PDHB, PEX11A, PFKP, PFN4, PHOSPHO2, PIBF1, PIERCE2, PIH1D1, PIP5KL1, PKD1L2, PLK4, POC1A, POC5, POFUT2, POMT2, PPP1R35, PPP2R3C, PRR18, PRXL2C, PURG, RAB11FIP4, RAB28, RABEPK, RABL2B, RBL2, RCBTB2, RFX1, RFX3, RGS12, RGS9BP, RHPN1, RIBC2, RITA1, RLN3, RNF223, RNF25, RP2, RPGRIP1L, RSPH10B2, RTTN, RUVBL1, RUVBL2, RXFP1, SAMD15, SANBR, SAXO1, SAXO4, SAXO6, SCCPDH, SCLT1, SERTAD4, SFI1, SGPP2, SGSM1, SIX2, SIX3, SLAIN2, SLC16A12, SLC24A3, SLC25A22, SLC26A5, SLC30A1, SLC7A7, SLX1A, SMC1B, SMPX, SOCS5, SOX21, SOX7, SP7, SPAG8, SPATA13, SPATA4, SPATA45, SPATA6, SPATA6L, SPATS1, SPDYA, SPHK1, SPICE1, SPMAP2L, SPMIP10, SPMIP11, SPMIP2, SPMIP8, SPTLC3, SPTSSB, SRPK2, SSBP2, SSNA1, SSTR5, STIL, STK36, STMND1, STPG4, STX10, STYK1, SUN2, SURF4, SYT10, TBC1D31, TBCCD1, TBCEL, TCHP, TCP11L2, TCTN1, TCTN2, TCTN3, TEKT3, TEX26, TM4SF1, TM4SF18, TMBIM1, TMEM11, TMEM17, TMEM216, TMEM218, TMEM237, TMEM238, TMEM53, TMEM67, TMEM80, TOGARAM2, TOLLIP, TPGS2, TRAPPC1, TRIM13, TRIM32, TRMT9B, TSC22D1, TTBK2, TTC16, TTC23L, TTC24, TTC34, TTC39A, TTC8, TTLL1, TTLL10, TTLL13, TTLL4, TTLL5, TUBA1A, TUBA1B, TUBA1C, TUBB2B, TUBB4B, TUBGCP4, TXN, UAP1L1, UBE2C, UBE2U, UBXN10, UNC119B, USH1G, USP21, USP3, VSTM5, VWA3B, WARS1, WAS, WDPCP, WDR19, WDR31, WDR47, WDR49, WDR5, WDR54, WDR5B, WDR88, WDR90, WDR97, WEE2, WRAP73, XRRA1, XYLT2, YBEY, YES1, YPEL1, ZBTB18, ZC2HC1A, ZDHHC1, ZDHHC17, ZDHHC2, ZNF474, ZNF605, ZNF79
Column: pgen.1006538.s031.xlsx-core_mcc_not_Choksi-Associated_Gene_Name

Genes (800): AASS, ABCA8, ACYP1, ADAM22, ADCY6, ADGB, ADH1B, ADPRH, ADRA2A, ADRB1, AGBL2, AGBL3, AGBL5, AGTPBP1, AK1, AK5, AK7, AK9, AKAP14, ALG6, ALKBH7, ALMS1, ANAPC10, ANK2, ANK3, ANKAR, ANKEF1, ANKIB1, ANKMY1, ANKRD26, ANKRD42, ANKRD45, ANKRD53, ANKRD60, ANKRD66, ANKRD9, ARHGAP27, ARL11, ARL2, ARL2BP, ARL3, ARMC2, ARMC3, ARMC9, ARMH1, ATP2C2, AXDND1, B3GNT5, B4GALT3, B9D2, BBOF1, BBS1, BBS12, BBS2, BBS4, BBS5, BBS7, BBS9, BDH1, BEND5, BICDL2, BMAL1, BORA, BSPRY, BTBD17, BTG3, C10orf53, C10orf67, C11orf16, C11orf65, C16orf46, C18orf54, C19orf44, C21orf58, C22orf15, C22orf23, C2CD3, C6orf118, C6orf120, C7orf57, C8orf34, CAPS2, CAPSL, CASZ1, CATIP, CAV1, CBARP, CBY1, CC2D2A, CCDC112, CCDC13, CCDC138, CCDC14, CCDC142, CCDC146, CCDC148, CCDC15, CCDC150, CCDC157, CCDC158, CCDC160, CCDC166, CCDC169, CCDC17, CCDC170, CCDC171, CCDC175, CCDC177, CCDC18, CCDC180, CCDC181, CCDC191, CCDC24, CCDC27, CCDC30, CCDC33, CCDC34, CCDC39, CCDC40, CCDC57, CCDC60, CCDC61, CCDC63, CCDC66, CCDC77, CCDC78, CCDC89, CCDC92, CCNA1, CCNO, CCP110, CCT4, CDC14A, CDC20B, CDC25A, CDHR4, CDK20, CDK7, CDKL2, CDKL4, CDKL5, CDKN1A, CEACAM19, CELF5, CEP104, CEP112, CEP120, CEP126, CEP128, CEP135, CEP15, CEP152, CEP162, CEP164, CEP19, CEP20, CEP290, CEP295, CEP350, CEP41, CEP44, CEP57L1, CEP70, CEP76, CEP78, CEP83, CEP85, CEP89, CEP95, CEP97, CERKL, CES1, CETN2, CETN3, CFAP100, CFAP107, CFAP119, CFAP126, CFAP141, CFAP157, CFAP161, CFAP184, CFAP20, CFAP206, CFAP210, CFAP221, CFAP251, CFAP276, CFAP298, CFAP36, CFAP410, CFAP418, CFAP43, CFAP44, CFAP45, CFAP46, CFAP47, CFAP52, CFAP53, CFAP57, CFAP61, CFAP65, CFAP68, CFAP69, CFAP70, CFAP73, CFAP74, CFAP91, CFAP95, CFAP96, CFAP97, CFAP97D1, CFC1B, CHAC2, CHFR, CHL1, CHST8, CIBAR2, CIDEC, CIMAP1A, CIMAP2, CIMAP3, CIMIP1, CIMIP2B, CIMIP2C, CIMIP4, CIMIP5, CIMIP6, CKB, CLBA1, CLHC1, CLIC3, CLMP, CLXN, CMYA5, CNTLN, CNTRL, CNTROB, COMMD1, COPS5, CPAP, CPLANE1, CRISP2, CROCC, CSPP1, CYB5D1, CYLD, CYP2J2, DAW1, DCDC2, DCDC2B, DEPDC1B, DEUP1, DGKD, DIP2A, DIXDC1, DLEC1, DLGAP4, DNAAF1, DNAAF10, DNAAF11, DNAAF19, DNAAF2, DNAAF3, DNAAF4, DNAAF5, DNAAF6, DNAAF9, DNAH1, DNAH10, DNAH2, DNAH6, DNAH7, DNAH9, DNAI1, DNAI2, DNAI3, DNAI4, DNAI7, DNAJB13, DNAL1, DNAL4, DNALI1, DOP1A, DRC1, DRC10, DRC11, DRC12, DRC2, DRC3, DRC4, DRC5, DRC7, DRC8, DYDC2, DYNC2I1, DYNC2I2, DYNC2LI1, DYNLL2, DYNLRB2, DYNLT1, DYNLT2B, DYNLT5, DZANK1, DZIP1L, ECE2, EFCAB10, EFCAB12, EFCAB5, EFCAB6, EFCAB7, EFHB, EFHC1, EFHC2, EIF2AK2, EIF4E3, EIF4ENIF1, ELMO3, ELOVL2, ELOVL4, ELOVL6, EML6, ENKD1, ENKUR, ENO4, ENY2, EPHX1, ERICH3, FAIM, FAM149A, FAM161A, FAM161B, FAM169A, FAM174A, FAM177A1, FAM184A, FAM20C, FAM221A, FAM227A, FAM227B, FAM228B, FAM47E, FAM81B, FANK1, FARP2, FBF1, FBN1, FBXL13, FBXL2, FBXO15, FBXO16, FBXO36, FBXO43, FBXO8, FBXW10, FBXW9, FDXR, FGD3, FHDC1, FLACC1, FLNC, FMR1, FOXJ1, FOXN4, FOXQ1, FRMPD2, FSIP1, FUZ, GADD45A, GDAP1L1, GGT6, GINS3, GIT2, GJB2, GMPPA, GMPR, GPR156, GUCY2F, GZF1, HACD2, HDHD5, HEATR4, HEATR6, HES1, HESX1, HOATZ, HOMER2, HSBP1, HSP90AA1, HYDIN, HYLS1, IFT122, IFT140, IFT172, IFT20, IFT22, IFT25, IFT27, IFT38, IFT43, IFT46, IFT52, IFT54, IFT56, IFT57, IFT74, IFT80, IFT81, IFT88, IFTAP, INPP5E, INTU, IQCB1, IQCC, IQCE, IQCH, IQCK, IQUB, IRAK1BP1, IRF4, IVNS1ABP, KATNAL1, KATNAL2, KATNB1, KATNIP, KBTBD8, KCNA4, KCNMB3, KCNRG, KIAA0513, KIAA0586, KIAA0753, KIAA1549L, KIF17, KIF19, KIF24, KIF27, KIF2A, KIF3A, KIF3B, KIF6, KIF9, KIFAP3, KIT, KLF2, KLHDC8A, KLHDC9, KRT36, LCA5, LDLRAD2, LEKR1, LGALSL, LGMN, LKAAEAR1, LMNTD1, LPAR3, LPCAT4, LPIN2, LRGUK, LRP2BP, LRRC18, LRRC23, LRRC27, LRRC34, LRRC36, LRRC43, LRRC45, LRRC49, LRRC56, LRRC61, LRRC63, LRRC69, LRRC71, LRRC72, LRRC73, LRRC9, LRRCC1, LRRD1, LRRIQ1, LRRIQ4, LZTFL1, MAK, MAP2, MAP3K19, MAP9, MAPK15, MAPK4, MAPKBP1, MAPRE3, MATCAP2, MCIDAS, MCM4, MDH1B, MEIG1, MEIS2, MEP1B, MEST, MID1IP1, MIIP, MINDY4, MKS1, MNS1, MOK, MORN1, MORN2, MORN3, MORN5, MSRB2, MTAP, MTMR11, MTUS2, MXD3, MYB, MYCBP, MYCBPAP, MYPOP, MZT1, NCS1, NEK1, NEK11, NEK2, NEK4, NEK5, NELL2, NFE2L3, NIN, NIPAL1, NIT2, NLRC3, NME5, NME6, NME7, NME8, NOXRED1, NPHP1, NPHS2, NRDE2, NSUN7, NUDT9, OBI1, ODAD3, ODAD4, ODF2L, OSCP1, PACRGL, PAK1, PAK1IP1, PANK2, PAQR5, PAQR8, PARP12, PAX7, PCM1, PCNT, PCNX4, PDE9A, PDHB, PEX11A, PFKP, PFN4, PHOSPHO2, PIBF1, PIERCE1, PIH1D1, PIH1D2, PIP5KL1, PLK4, POC1A, POC5, POFUT2, POMT2, PPIL6, PPP1R35, PPP1R42, PPP2R3C, PPP4R4, PRR18, PRXL2C, PTPRN, PURG, RAB11FIP4, RAB28, RAB36, RABEPK, RABL2B, RBL2, RCBTB2, RFX1, RFX2, RFX3, RGS12, RGS9BP, RHPN1, RIBC2, RITA1, RLN3, RNF223, RNF25, RNF32, ROPN1L, RP2, RPGRIP1L, RSPH1, RSPH10B2, RSPH14, RSPH3, RSPH4A, RSPH9, RTTN, RUVBL1, RUVBL2, RXFP1, SAMD15, SANBR, SAXO1, SAXO2, SAXO4, SAXO6, SCCPDH, SCLT1, SERTAD4, SFI1, SGPP2, SGSM1, SIX2, SIX3, SLAIN2, SLC16A12, SLC24A3, SLC25A22, SLC26A5, SLC2A10, SLC30A1, SLC7A7, SLX1A, SMC1B, SMPX, SOCS5, SOX21, SOX7, SP7, SPA17, SPACA9, SPAG1, SPAG17, SPAG6, SPAG8, SPATA13, SPATA17, SPATA18, SPATA4, SPATA45, SPATA6, SPATA6L, SPATS1, SPDYA, SPEF1, SPEF2, SPHK1, SPICE1, SPMAP1, SPMAP2L, SPMIP10, SPMIP2, SPMIP8, SPTLC3, SPTSSB, SRPK2, SSBP2, SSNA1, SSTR5, SSX2IP, STIL, STK33, STK36, STKLD1, STMND1, STPG1, STPG4, STX10, STYK1, STYXL1, SUN2, SURF4, SYT10, TBATA, TBC1D19, TBC1D31, TBC1D32, TBCCD1, TBCEL, TCHP, TCP11L2, TCTN1, TCTN2, TCTN3, TECR, TEKT1, TEKT2, TEKT3, TEKT4, TEX26, TEX9, TM4SF1, TM4SF18, TMBIM1, TMEM107, TMEM11, TMEM138, TMEM17, TMEM216, TMEM218, TMEM237, TMEM238, TMEM53, TMEM67, TMEM80, TOGARAM2, TOLLIP, TPGS1, TPGS2, TRAPPC1, TRIM13, TRIM32, TRMT9B, TRPM2, TSC22D1, TSGA10, TTBK2, TTC12, TTC16, TTC21A, TTC23L, TTC24, TTC29, TTC34, TTC39A, TTC6, TTC8, TTLL1, TTLL10, TTLL13, TTLL4, TTLL5, TTLL7, TTLL9, TUBA1A, TUBA1B, TUBA1C, TUBB2B, TUBB4B, TUBE1, TUBGCP4, TXN, UAP1L1, UBE2C, UBE2U, UBXN10, UBXN11, ULK4, UNC119B, USH1G, USP21, USP3, VSTM5, VWA3A, VWA3B, WARS1, WAS, WDPCP, WDR19, WDR31, WDR35, WDR38, WDR47, WDR49, WDR5, WDR54, WDR5B, WDR88, WDR90, WDR97, WEE2, WRAP73, XRRA1, XYLT2, YBEY, YES1, YPEL1, ZBBX, ZBTB18, ZC2HC1A, ZDHHC1, ZDHHC17, ZDHHC2, ZMYND10, ZMYND12, ZNF474, ZNF605, ZNF79
Column: pgen.1006538.s026.xlsx-Core_MCC_human_orthologs-Gene_symbol
Caption: collection of the genes upregulated during MCC differentiation, which we designate “core MCC genes” (**S7**)  Multiciliated cell genes at the 9 hour timepoint.Top tab of spreadsheet is a group of genes resulting from the intersection of 3 tests for RNAseq differential expression for samples harvested at the 9 hour timepoint (Notch+ vs. Notch, Notch+ vs. Notch+ and Multicilin, and Notch- vs. Notch- and dnMulticilin, see Fig 1E). Additional tabs are results of differential expression testing for all genes across the three comparisons.(XLSX)  Click here for additional data file

Paper: PMC5245798 (part 2 of 3)
